Source: Rummagene, which extracts columns of genes from supplementary tables. Genes are given as human symbols even where the study used another organism, and not in the table's order.

Genes (7): DIO3 UBA7 MAB21L3 CENPX ACKR2 DIO2 USE1
Column: 11948_2022_Article_364.nxml--Number
Caption: the recent developments of diffusion, we limited our search to patents from January 1, **2**  Overview of text documents used for the analysis (accessible via the Fraunhofer IOSB webpage and the related online library catalogue; at least one author of each publication is associated with the Fraunhofer IOSB)D1D2D3D4D5D6D7D8D9D10D11D12D13

Paper: PMC8904348
